Paper: PMC8277903
Gene lists read by software from the paper's tables and supplementary files (Rummagene). Names were converted to human gene symbols, whatever the organism studied; row order is not kept.

Column: 41598_2021_93917_MOESM4_ESM.xlsx-Sheet1-Gene
Caption: top 50 most significant gene-cancer type combinations. The full list is provided in Table **S3**  Supplementary Table S3
Genes (100): ATP2C1, TNS1, SIPA1L2, HERC2, TNIK, CASP7, CNTNAP4, ASPM, ARID1A, FTSJ3, PTPRN, OBSCN, QRICH2, ESR1, MUC6, CHFR, SPEN, ZFHX3, POLR2B, DNAH11, CORO6, UBE3C, DAP, CELSR3, KIF4B, MROH2B, AHCTF1, RELB, SON, SPOP, LYRM7, CREBBP, HELZ2, UBR1, ALDH1L1, COL6A5, CUBN, ZMYM3, PPL, MTCL2, CACNA1I, NUCKS1, RAB11FIP5, COL15A1, ZNF827, HIVEP2, CORIN, FNDC1, MED12, FSIP2, MUC19, BRCA2, PRC1, FLCN, TCEA1, PTPN13, NDUFV3, PRKDC, PCDHA10, SPTBN2, CDK12, PIK3CA, CPS1, AGTPBP1, FNBP1L, TP53, PTEN, POLE, MYO19, HSPG2, TRIM44, CNOT12, ERP44, FAT3, PRPF8, TTC3, CEP250, KLK3, C19orf25, SLX4, LRTM3, FAT1, MRPS27, ATAD5, SP100, VASH2, MYO15A, PLEKHA6, STK11, RNF168, MUC16, GREB1L, SLC26A9, ROCK1, UBR5, SSH2, LRRIQ1, CRYBG3, MCM3AP, KIF2C
